Paper: PMC9178408
Gene lists read by software from the paper's tables and supplementary files (Rummagene). Names were converted to human gene symbols, whatever the organism studied; row order is not kept.

Column: CTM2-12-e902-s001.docx-1-Gene_Symbol
Caption: with severe COPD were significantly higher than those in the heathy (Figure 1A, Table **S1**)  Figure S1 The mRNA level of 384 lipid metabolism‐related genes analyzed in human bronchial epithelial cells (HBEs) stimulated with cigarette smoke extract (CSE). The experimental procedure and volcano plots of all the genes were illustrated (A), and heatmaps (B) of 67 differentially expressed genes (C) were shown with their p value and fold change.Figure S2 The viability data of human bronchial epithelial cells (HBEs) treated with different concentration of cigarette smoke extract (CSE) analyzed by CCK‐8. *p < .05, compared with group ‘Control’.Figure S3 The RNA‐Seq data of human bronchial epithelial cells (HBEs) stimulated with 100 μM cholesterol for 6/24 h, 6% cigarette smoke extract (CSE) for 24 h and 6% CSE+100 μM cholesterol for 24 h. n = 3/group. PCA analysis (A) and Venn analysis (B) were done, and top 50 differentially expressed genes (DEGs) were clustered and showed in Heatmap (C). Two hundred forty‐two mitochondrial DEGs were filtered by Mitocarta3.0 in CSE‐stimulated HBE with vehicle or cholesterol, and top 50 were showed in Heatmap (D). Protein‐protein interaction analysis (E) was conducted in the top 50 mitochondrial DEGs.Figure S4 ECAR by Seahorse every 10 min for 80 min in human bronchial epithelial cells (HBEs) treated with vehicle, 6% cigarette smoke extract (CSE), 100 μM cholesterol or combination (CSE/Chol).Figure S5 Electron microscope of human bronchial epithelial cells (HBEs) stimulated with vehicle (A) and 6% cigarette smoke extract (CSE) (B) or combination (CSE/Chol) (C) for 24 h. The transcriptional levels of mitochondrial dynamics‐related genes including mitofusin 1/2 (MFN1/2), optic atrophy 1 (OPA1), dynamin‐related protein 1 (DRP1), mitochondrial fission factor (MFF), mitochondrial fission protein 1 (FIS1) in HBE stimulated with vehicle, 6% CSE, 100 μM cholesterol or CSE/Chol were analyzed from RNA‐Seq data (D). The mRNA levels of IL6 (E), IL8 (F) were detected by RT‐qPCR in STARD3 knockdown (STARD3 kd ) or negative control (STARD3 NC ) BEAS‐2B cells stimulated with vehicle, 6% CSE, 100 μM cholesterol or CSE/Chol. *p < .05; **p < .01. * represents the intragroup comparison, # represents the intergroup comparison.Figure S6 Mitochondrial mass by mitotracker green staining (A), mitochondrial membrane potential by mitotracker red staining (B) and standardized mitochondrial membrane potential by mitotracker red/green (C) were measured by flow cytometry in 6% cigarette smoke extract (CSE)‐stimulated BEAS‐2B cells with STARD3 knockdown (STARD3 kd ) or negative control (STARD NC ). The morphology of mitochondria was observed by electron microscope (D) in STARD3 kd and STARD NC treated with CSE/Chol, and the ratio of length/width (D) in each mitochondrial was calculated by Image J. Oxygen consumption rate (OCR) (F) was measured for every 10 min for 80 min by Seahorse in STARD3 oe or STARD3 Ve treated with vehicle or 6% CSE, from which [...]
Genes (30): NDUFB5, COX17, MRPL17, MRPS14, IDH3G, NDUFAF4, NDUFS8, CLPP, MRPL55, NDUFB9, TIMM9, SAMM50, TIMM13, COX6C, SDHAF2, MRPL11, NDUFA9, MRPL40, MRPL4, COA6, CMC2, TIMM8B, NDUFS4, NDUFV1, COX4I1, COX6B1, NDUFA6, TXN2, SDHAF1, NDUFS6

Column: CTM2-12-e902-s001.docx-1-Gene_Symbol_1
Genes (30): MRPS12, FDXR, TSFM, ATP5IF1, MRPL36, COX5B, MRPL33, SLC25A1, MRPL13, ETFB, MRPL24, ACAA2, MRPS7, TMEM126A, NDUFS5, NDUFB6, MRPL28, MRPL21, MRPS34, NDUFA2, NDUFB10, TOMM7, ECH1, MRPL20, MRPS21, MARS2, ETHE1, ALDH2, NDUFB2, COX7A2

Column: CTM2-12-e902-s001.docx-1-Gene_Symbol_2
Genes (30): MRPL47, MT-CO2, SMDT1, DECR1, UQCRB, COX7C, MRPL22, CISD1, SPRYD4, SSBP1, SLC25A10, MRPL41, SLIRP, NDUFC2, MRPS6, NDUFA8, ADCK5, COX14, MT-ATP6, SQOR, MRPL27, ECI2, ALKBH7, NDUFB11, NDUFA12, MRPL23, GCAT, CHCHD10, MRPS26, HSCB

Column: CTM2-12-e902-s001.docx-1-Gene_Symbol_3
Genes (30): OXLD1, SPR, COX8A, ATP5MC3, MRPL51, TUFM, MRPL54, GLRX2, TRIAP1, ECI1, NDUFA3, NDUFB3, NDUFC1, NAXE, COX7B, NDUFB7, MRM3, TIMM17B, MRPL57, NDUFS3, ATP5MG, MRPL58, TMEM11, CHCHD1, NDUFA11, NDUFAB1, ATP5PD, HSPE1, NIT2, COXFA4

Column: CTM2-12-e902-s001.docx-1-Gene_Symbol_4
Genes (30): MRPL39, PRDX5, BOLA1, HIGD1A, TST, COA3, CISD3, GADD45GIP1, CHCHD2, MACROD1, BLOC1S1, MRPS33, MT-ND2, ATP5MJ, CHCHD5, GFER, LDHD, MRPL14, GPX1, ATP5MF, FAM162A, MTRFR, MMAB, NDUFAF8, CHCHD7, AURKAIP1, NUDT8, FIS1, ROMO1, IMMP2L

Column: CTM2-12-e902-s001.docx-1-Gene_Symbol_5
Genes (30): PET100, TSPO, NDUFA1, SOD1, ATP5MC1, MT-ND3, MRPL52, KGD4, IDI1, TMEM205, LYPLAL1, BOLA3, MCRIP2, NDUFB4, PARL, NDUFAF2, ACSL6, GUK1, DGUOK, SDSL, MT-ATP8, COA4, BAX, DTYMK, ISOC2, TSTD1, DNAJC30, ECSIT, UQCR11, DNAJC4

Column: CTM2-12-e902-s001.docx-1-Gene_Symbol_6
Genes (30): SMIM8, FKBP8, VPS13D, DMPK, PARK7, COXFA4L3, NTHL1, SFXN4, YBEY, DCXR, PRDX2, BBC3, ATP5MK, DMAC1, FASTK, LDHB, BID, NME3, NDUFB1, ARL2, UQCC3, HINT1, HDHD3, ATP5MC2, GPX4, CYP11A1, BAD, DBI, COMTD1, UQCC2

Column: CTM2-12-e902-s001.docx-2-Unnamed_0
Genes (12): OPA1, MFF, ACTB, FIS1, SREBF2, LDLR, MFN2, IL1B, STARD3, CXCL8, IL6, MFN1
